Gene lists read by software from the paper's tables and supplementary files (Rummagene). Names were converted to human gene symbols, whatever the organism studied; row order is not kept.

Genes (9): BCAP31 CD44 GAPDH GLG1 ITGA1 ITGB1 ITGB2 SELL SELPLG
Column: mmc1.docx-0-Primer_Name
Caption: Supplementary material

Paper: PMC9484107
